Paper: PMC11264995 (part 2 of 2)
Source: Rummagene, which extracts columns of genes from supplementary tables. Genes are given as human symbols even where the study used another organism, and not in the table's order.

Column: 12935_2024_3447_MOESM1_ESM.txt--Oliveira_Tumor_spec-TPE
Genes (73): TNS3, CDKN2A, INPP5F, HOPX, LAG3, NMB, RDH10, RPLP0, DUT, PKM, FAM3C, ZBED2, CSF1, CCR7, LANCL2, PYCARD, HLA-DPA1, PLPP1, IGFLR1, MS4A6A, REL, CD70, CXCL13, CD74, SLC2A8, HLA-DMA, SNAP47, TOX2, TNFSF4, SLC1A4, DNPH1, PON2, LSP1, TOX, TSHZ2, CTLA4, CRTAM, CCDC50, ABHD6, NUDT1, CD38, AKAP5, ADGRG1, HAVCR2, NME2, HLA-DQA1, SIT1, SELENOH, PDCD1, GSTP1, CD27, MCM5, HLA-DRA, LMCD1, MTSS1, XCL1, FXYD2, HIPK2, VCAM1, ELAPOR1, GNG4, HLA-DRB1, TCF7, GEM, MYL6B, CAV1, XCL2, TYMS, MYO1E, PTMS, GOLIM4, AFAP1L2, ENTPD1

Column: 12935_2024_3447_MOESM1_ESM.txt--Oliveira_Tumor-spec_TProl
Genes (101): TNFSF4, FAM3C, AKAP5, CKS1B, PDCD1, IGFLR1, PCNA, KIFC1, ABHD6, GOLIM4, TOX, INPP5F, CKAP2L, CENPM, SLC2A8, MKI67, TPX2, RDH10, MTSS1, CDK1, TOP2A, MAD2L1, DNAJC9, TOX2, TK1, TMEM106C, PKMYT1, UBE2C, SLC1A4, ENTPD1, H1-5, PYCARD, TYMS, LMCD1, CDT1, HMGB1, MS4A6A, CENPW, TSHZ2, HIPK2, HLA-DMA, TNS3, CSF1, H1-3, CCDC50, HMGB2, ZBED2, PTMS, H2AC20, SIT1, H4C3, SMC4, CCNA2, SNAP47, H1-4, ASF1B, GEM, TUBB, H2AZ2, HOPX, CD27, PTTG1, ASPM, ADGRG1, CDKN3, ANP32B, HMGN2, DNPH1, MYL6B, LSP1, CDCA5, PLPP1, VCAM1, CENPN, CAV1, STMN1, ACTB, TUBA1B, CD70, HAVCR2, CENPF, NUSAP1, PON2, CENPU, NUDT1, ELAPOR1, MCM5, CDC20, CKS2, CTLA4, H2AZ1, BIRC5, CDKN2A, DUT, KIF22, MYO1E, CD38, ZWINT, LAG3, FXYD2, AFAP1L2

Column: 12935_2024_3447_MOESM1_ESM.txt--Oliveira_Tumor-spec_TEM
Genes (87): LMNA, CDKN1A, MYO1E, FXYD2, HIPK2, PDCD1, SLC1A4, CD70, AFAP1L2, RPS27, CD27, KLF2, CTLA4, CD55, ANXA2, TNS3, KLF3, DNPH1, AKAP5, RDH10, FAM3C, ABHD6, LAG3, VCAM1, RPS16, PRNP, ABLIM1, HOPX, TOX2, TPT1, GPR183, ADGRG1, VIM, SIT1, CSF1, MBP, RPL13, TGFB1, SNAP47, CD38, RPS12, ZBED2, S100A10, KLRB1, PYCARD, MARCKSL1, GEM, SLC2A3, PLPP1, RPS29, FTH1, CCR7, RPL32, CAV1, ENTPD1, IGFLR1, ELAPOR1, CDKN2A, MYL6B, NUDT1, HLA-DMA, CCDC50, PON2, CD44, GZMM, PTMS, MCM5, RPL3, FOS, TSHZ2, LMCD1, PABPC1, MS4A6A, GLUL, INPP5F, KLRD1, IL7R, TCF7, GOLIM4, TOX, MTSS1, GNLY, SLC2A8, TNFSF4, HAVCR2, ANXA1, LSP1

Column: 12935_2024_3447_MOESM1_ESM.txt--Yost_Naive
Genes (29): TIMP1, KLRB1, GPR183, AQP3, SATB1, VIM, YIPF5, S100A11, GLIPR1, PRNP, FTH1, SPOCK2, PABPC1, THBS1, NR3C1, PLIN2, SNX9, ZFP36, TNFRSF4, LMNA, ABCG1, GK, CCR6, SESN3, SLC16A3, BTG1, IL7R, CCR7, FOXP1

Column: 12935_2024_3447_MOESM1_ESM.txt--Yost_CD8_Memory
Genes (31): SH2D1A, AKNA, CST7, CMTM7, GZMK, MT1F, EOMES, APMAP, MT1X, TIGIT, CD8B, MLLT3, IL16, CLDND1, CMC1, DKK3, FKBP4, CD8A, MT1E, CHORDC1, IL9R, GIMAP4, GIMAP7, C1orf21, MT2A, TRAT1, GGA2, SEPTIN7, ENC1, AOAH, HSPE1

Column: 12935_2024_3447_MOESM1_ESM.txt--Yost_CD8_Eff_mem
Genes (68): GNPTAB, GZMB, CLIC3, PROK2, PRF1, SH2D2A, TFDP2, KLRD1, GK5, SASH3, ZEB2, GNLY, AOAH, TGFB1, PLEK, ABLIM1, SORL1, AKNA, KLRF1, CD247, C1orf21, SPN, FGFBP2, C12orf75, LITAF, SH2D1B, ABI3, FCGR3A, PRR5L, EFHD2, TYROBP, LAT2, GZMH, NHERF1, ARPC2, CHST12, IRF1, PRSS23, CTSW, AUTS2, ABHD17A, TGFBR3, LPCAT1, UPP1, CD300A, RASA3, NKG7, SYNE1, SPON2, PLAC8, UBE2F, S1PR5, SLC43A2, LDHA, OSTF1, GTF3C1, RASSF5, HSH2D, MGAT1, SAMD3, FTL, AGPAT4, SLA2, DSTN, S1PR1, KIR3DL1, S1PR4, APOBEC3G

Column: 12935_2024_3447_MOESM1_ESM.txt--Yost_CD8_Activated
Genes (96): LTB, NFKBIA, DDIT4, SCML4, PPP1R18, BCL2A1, SKAP1, CCNH, KLF6, ZC3H12A, JUNB, PER1, NFKBIZ, CSRNP1, EVL, CCL4L2, IFITM2, RPS10, UBC, TMSB10, BTG2, DUSP1, STAT1, SLC2A3, KCNA3, KLF10, ITGB2, HSPA6, FOS, BTG3, CD48, SAT1, HNRNPDL, PIM1, ZNF331, CCL3, IFNG, ZC3HAV1, TNF, ZFP36L1, TUBA1A, REL, SLC38A2, RGS16, GZMA, RGS1, BRD2, CD69, PNRC1, ACAP1, TUBB, HSPA1A, JUN, CYTIP, CKS2, RORA, GSTK1, ZFP36L2, TNFSF9, TNFAIP3, CCND3, RHOB, BHLHE40, IER2, HLA-DQB1, TUBB2A, TSC22D3, MYADM, CCL5, NR4A1, MYL12A, PMAIP1, ACTB, EZR, CMC2, DNAJB1, NR4A2, CLIC1, ZNF683, MCL1, IFRD1, PPP1R15A, IER3, TUBB4B, XCL2, CCL4, FOSB, ACTG1, HSPA1B, GADD45B, IFITM3, XCL1, CDKN1A, STOM, CD52, EGR1

Column: 12935_2024_3447_MOESM1_ESM.txt--Yost_CD8_Act_Exh
Genes (98): CLIC1, PTTG1, HLA-DRB1, ITGA4, NAB1, IFNG, CBLB, GBP5, NKG7, CD27, VCAM1, HLA-DMA, ACP5, TNIP3, SAMSN1, HNRNPLL, CTSD, RAB27A, MYL12A, ANKRD10, CTSC, PAG1, TNFRSF9, CD70, CCL5, CRTAM, ITGB7, GZMB, NFKBIZ, CXCL13, LYST, IFI16, HLA-DQB1, ACTB, HNRNPDL, GEM, ENTPD1, SKAP1, HMGB2, CD38, HAVCR2, PDCD1, SEC14L1, SNAP47, HLA-DQA1, NAMPT, COTL1, LY6E, IFI6, RHOB, TSC22D3, PTMS, CD74, TNFSF4, CLEC2B, BTG3, ITGB2, DUSP4, RNF213, LSP1, CD82, PKM, SIRPG, PRF1, RBPJ, HLA-DRB5, CHN1, CCL3, ICOS, PIM3, MTHFD2, GZMH, EVL, CTLA4, VAMP2, RGS1, IGFLR1, LAG3, CKS2, SYNGR2, ITGAE, GZMA, NDFIP2, ARL6IP5, CDKN2A, CHST12, TOX, TANK, PHLDA1, THEMIS, CCL4L2, APOBEC3C, ITM2A, BHLHE40, BLOC1S1, CARD16, TUBB, CCL4

Column: 12935_2024_3447_MOESM1_ESM.txt--Yost_CD8_Exh
Genes (100): MAST4, TIGIT, CXCL13, KRT86, GALNT2, PTPN22, LSP1, CXCR6, SEC14L1, GRAMD1A, TNFRSF9, SQLE, CREBZF, SLC2A8, PDE7B, MT2A, CD2, SOX4, ENTPD1, GATA3, ID2, FKBP1A, CD9, PHLDA1, PRDX5, CTSD, NAP1L4, RBPJ, ZBED2, SLC1A4, GEM, TNFRSF18, SLA2, KRT81, GNG4, ZNF282, CAMK4, SYTL3, EID1, RALA, CSGALNACT1, CD82, SYTL2, AKAP5, RAB27A, CARD16, LAYN, IL2RB, BATF, CD7, GNLY, GOLIM4, GTF3C1, MYO7A, PLAAT4, GZMB, CD3D, PGK1, ASB2, HMOX1, PDE3B, APLP2, PKM, CTSW, CHST12, PKIA, CSF1, SYNGR2, RGS2, NELL2, LAG3, CTLA4, ACP5, ATP10D, ITGAE, PTMS, CARS1, CD63, CAPG, PRKAR1A, KIR2DL4, SAMSN1, AHI1, IGFLR1, PRF1, HLA-DQA1, HLA-DRB1, DUSP4, ATP8B4, GPR65, HLA-DRB5, SNX9, ETV1, PPM1G, HAVCR2, KLRC1, S100A4, VCAM1, MTSS1, ALOX5AP

Column: 12935_2024_3447_MOESM1_ESM.txt--Jansen_Stem_like
Genes (53): SSBP2, TPRG1, KLF3, GCSAM, LRRC2, IL18RAP, CYB561, TGFBR3, CCR6, IL18R1, CD226, TNFSF14, PLAC8, RPS6KA2, KLRB1, RIMKLB, SESN1, GALNT3, ITGA5, SPEF2, RAPGEF5, KCNA3, SCML4, IL7R, MYBL1, TMEM71, EGR1, PLCB1, ENPP5, STAT4, TGFBI, JAML, FAM241A, MPZL3, GLIPR1, ADRB2, TCF7, MYC, DENND5A, CAMK4, RORA, ABCB1, RASGRF2, LY9, PRNP, ANXA1, DPP4, GPR183, CD83, SLAMF1, SPART, SORL1, MPP7

Column: 12935_2024_3447_MOESM1_ESM.txt--Jansen_Term_diff
Genes (70): VCAM1, RUMY2, DPF3, PBK, BMERB1, KIF4A, ETV1, HROB, PTMS, ABHD17C, PAX9, PRRG4, AFAP1L2, VSIG10, LMCD1, SKA3, CD200R1, NR5A2, CTTN, SMIM24, GRK3, P2RY1, VANGL1, TMCC2, HMOX1, ARMC9, DEPDC1B, TOX2, MOXD1, PTPRF, CCDC141, SESTD1, PLK4, GNB4, PVR, CXCL13, SERP2, BARX2, MND1, PIP5K1B, TICRR, JAM2, NUDT10, SMIM43, AKAP5, FZD6, CAV1, BTNL9, POLQ, QPRT, TIAM1, GINS1, LHFPL6, HAVCR2, CD200, TSHZ2, CADM1, KIF14, GAS7, TP73, HLA-DQA1, TNFRSF9, ATP9A, ENTPD1, HAVCR1, KIF7, SEMA4A, SKA1, FAM111B, RAB38

Column: 12935_2024_3447_MOESM1_ESM.txt--Caushi_CD8-TRM_1
Genes (50): GALNT2, KLRD1, PRF1, MATK, SLC7A5, GNLY, ITGAE, CD69, ANKRD28, SYTL2, SRRT, SPRY1, GPR65, CCL5, ITGA1, GZMB, RGCC, ADGRE5, GZMH, ITM2C, XCL1, CD8B, ZNF683, SLA2, RUNX3, XCL2, KLRC1, PTGER2, LGALS1, GABARAPL1, ABCB1, CTSW, NELL2, LGALS3, CD7, PTGER4, IFNG, CCL4, TSC22D3, GLUL, LDLRAD4, YBX3, HOPX, GFPT2, FXYD2, LAG3, CD8A, CAPG, AUTS2, AOAH

Column: 12935_2024_3447_MOESM1_ESM.txt--Caushi_CD8-Effector_1
Genes (66): CCL4, RGCC, PECAM1, HLA-DPA1, KLRG1, SLC7A5, CD27, DKK3, IFNGR1, FAM177A1, CD8A, TRAT1, ATP1B3, CCL5, P2RY8, RUNX3, EPHA4, SRSF7, DUSP4, KLF3, TNFRSF9, ZNF331, ENC1, RGPD2, SAMD3, CD74, NR4A3, TC2N, TNFSF9, TSPYL2, NKG7, CEMIP2, HNRNPLL, GZMA, CRTAM, CLEC2B, VPS37B, LITAF, FABP5, EOMES, HLA-DRB1, MARCKSL1, YPEL5, AOAH, HLA-DPB1, ZEB2, LDHA, CD8B, RNF19A, LYAR, PIK3R1, CCL4L2, ITM2C, DTHD1, SH2D1A, CXCR3, LYST, METRNL, YBX3, AUTS2, CLDND1, GZMK, APOBEC3G, CST7, SRRT, RGS1

Column: 12935_2024_3447_MOESM1_ESM.txt--Caushi_CD4-Th_1
Genes (40): IL7R, DDIT4, SORL1, AQP3, SOCS1, RASGRP2, RCSD1, CTSL, AHNAK, TLE4, ERN1, GLIPR1, PTGER4, DPP4, KLRB1, KCNA3, MID1IP1, GATA3, PNP, INPP4B, IL2, TTC39C, S100A11, TSC22D3, CD40LG, ARL4A, PTGER2, ANKRD28, SAMSN1, FXYD7, GPR183, CDC14A, SCML4, RGCC, TNFAIP8, CCR7, TXNIP, SESN1, PLAC8, CD69

Column: 12935_2024_3447_MOESM1_ESM.txt--Caushi_CD8-Effector_2
Genes (75): CD200R1, CCL3L1, CEMIP2, CRTAM, SAMD3, GZMK, TIGIT, CCL4L2, FABP5, IFNG, SLAMF7, ITM2A, SH2D1A, CD8A, GZMA, LYAR, SRRT, CD74, KLRG1, VCAM1, CST7, HLA-DRA, SRSF7, HNRNPLL, ITM2C, MCOLN2, CTSC, TNFRSF9, HLA-DPA1, CCL4, DTHD1, RNF19A, EOMES, PECAM1, TTN, PTTG1, SLA, FASLG, TRAT1, CLEC2B, TNFSF9, CCL3, LAG3, CCL5, HLA-DPB1, XCL1, HLA-DQB1, HLA-DQA1, TAGAP, PLEK, GZMH, TOX, CD27, BICDL1, DUSP4, SLF1, AOAH, NKG7, PRF1, LITAF, CLDND1, RGS1, PDCD1, XCL2, TNIP3, PYHIN1, CD8B, LYST, ENC1, APOBEC3G, EDARADD, PIK3R1, GIMAP4, RUNX3, HLA-DRB1

Column: 12935_2024_3447_MOESM1_ESM.txt--Caushi_CD4-Th_2
Genes (30): CAPG, SAMSN1, GNA15, CXCR6, RUNX2, GPR25, STING1, ADAM19, KLRB1, PPARG, GLUL, CD52, ANKRD28, SH3TC1, CD4, ALOX5AP, S100A4, FRMD4B, FKBP5, NR3C1, GLIPR1, GADD45G, RBPJ, CLU, CCR6, HOPX, CD40LG, LGALS3, PDCL3, PLIN2

Column: 12935_2024_3447_MOESM1_ESM.txt--Caushi_CD4-Treg
Genes (99): FAM184A, THADA, HOXB2, TNFRSF4, TNFRSF9, SESN3, FCMR, YPEL2, TRAF1, SAMSN1, IL6ST, FBLN7, TBC1D4, LRRC32, IL1R2, ENTPD1, TNIK, LTB, SAMHD1, CD4, PRDM1, SLAMF1, CD7, PKIA, CTSC, CCR4, GPCPD1, HPGD, RGS1, BEX3, GNG8, TSPYL2, SOX4, IL6R, ZC3H12D, MAGEH1, FAS, ADTRP, S100A4, UGP2, TTN, CD70, ANKRD12, STING1, GEM, ICAM2, CRADD, BCL2L11, CARD16, FOXP3, GBP5, LAYN, CCR6, CD27, CCR8, FRMD4B, LAIR2, SNX9, BATF, ZC2HC1A, PMCH, RTKN2, CTLA4, F5, IPCEF1, CORO1B, LGMN, ICOS, RORA, IL2RA, ICA1, MAST4, CXCR6, SETD7, ARID5B, PABIR3, NCOR2, DUSP10, GLRX, FOXP1, CCNG2, TIAM1, SELL, RBKS, FAAH2, NABP1, ATP1B1, CCDC141, GCNT1, TNFRSF18, CD177, TIGIT, PIM2, IL1R1, PFKFB3, IKZF2, CD28, LEF1, WDR74

Column: 12935_2024_3447_MOESM1_ESM.txt--Caushi_MAIT
Genes (62): TMIGD2, KLRB1, SESN1, ZBTB16, IL4I1, NCR3, SNX9, GPR65, IL17A, NR1D1, IL22, TNFSF13B, GLIPR1, SVIL, TTC39C, MGAT4A, AHNAK, CA2, TNFAIP8, RORC, THBS1, DSE, NFKB1, ERN1, S100A4, IL18RAP, KDSR, ARL4A, NINJ1, YWHAH, CXCR6, PTPN13, AQP3, ANKRD28, GPR183, MCAM, ABCB1, PABPC1, SYTL2, CCNH, PNP, HPGD, LTB, SLC4A10, DPP4, RORA, SATB1, FURIN, IL23R, CCR6, MYBL1, LTK, IFNGR1, TLE1, GNA15, IL7R, PDE4D, S100A6, GYG1, PRNP, MAP3K4, LGALS3

Column: 12935_2024_3447_MOESM1_ESM.txt--Caushi_CD4-Tfh_1
Genes (105): SLC2A3, MAL, RNF19A, DDIT4, CD4, ARID5B, SESN3, PRMT9, SNX9, TOX, ALG13, PFKFB3, CD28, PTGER4, ITM2A, SESN1, FBLN7, CMSS1, PDE7B, MAML2, SOCS1, PLIN2, TBC1D4, NMB, SERINC5, ARID5A, GNG4, INPP4B, TSHZ2, ZDBF2, BEX2, PABPC1, CCR4, ZNF831, RILPL2, IL6R, ITK, CTLA4, MAGEH1, CXCL13, PGAP1, CREM, IL6ST, CD40LG, HOOK2, TRIM8, CORO1B, TIGIT, TCF7, PGM2L1, ICA1, TNFSF8, CD200, GLIPR1, CRYBG1, WDR74, FAM177A1, CXCR5, IGFBP4, KLRB1, ZCCHC12, LHFPL6, CCR7, THADA, FCMR, ARMH1, ANKRD12, SRGN, BATF, NR3C1, FKBP5, TNFRSF4, ICOS, TNFAIP8, SH3TC1, PMCH, PTPN13, SC5D, G0S2, SELL, ZBTB10, FAAH2, TIAM1, TP53INP1, CYSLTR1, CH25H, CPM, SCML1, AP3M2, SATB1, PASK, YPEL5, CITED2, MAF, ZNF331, CD5, GEM, KIAA0319L, AHI1, TNIK, LEF1, GPR183, RNF130, CHN1, GPCPD1

Column: 12935_2024_3447_MOESM1_ESM.txt--Caushi_Stem-like_memory
Genes (75): PCSK1N, RILPL2, TRABD2A, SLC2A3, SC5D, ABLIM1, IL7R, FOXP1, ZNF331, TCF7, MAL, TSHZ2, P2RY8, CD5, EMP3, RASGRP2, PTGER4, ARID5A, PASK, SELL, ANKRD12, AP3M2, YPEL5, PABPC1, MAML2, CD28, LPAR6, CCR4, IL6R, FCMR, FXYD7, CYSLTR1, CRYBG1, ARMH1, SATB1, PLAC8, WDR74, CMSS1, RIPOR2, ALG13, TESPA1, RIC3, SCML1, TXK, GPCPD1, AQP3, SESN3, SERINC5, GPR183, SORL1, INPP4B, S1PR1, FAAH2, SAMHD1, ARRDC2, BACH2, TAF4B, BEX3, ZBTB10, ADTRP, LEF1, TNFSF8, CXCR5, CCR7, KLF3, FAM177A1, C1orf162, PGAP1, ICAM2, LTB, GIMAP7, BEX2, NELL2, ITGB1, ITGA6

Column: 12935_2024_3447_MOESM1_ESM.txt--Caushi_CD8-TRM_2
Genes (79): VPS37B, KIR2DL3, SPRY2, CD160, XCL1, SPRY1, ITGAE, GNLY, GALNT2, NCR3, PRF1, CD8B, CD7, TLE1, GPR15, VCAM1, GLUL, ADGRE5, NKG7, ANKRD28, CAPG, PTGDR, AOAH, IFITM2, LGALS3, HAVCR2, CLDND1, KRT81, TBX21, CTSW, SLC7A5, IKZF2, METRNL, SYTL2, LYAR, KLRC2, KLRC3, GPR65, AUTS2, LGALS1, RGCC, KIR3DL1, LITAF, MATK, PIK3R1, GZMH, CCL5, HPGD, ITGA1, ATP1B1, TGFB1, IFNG, LDLRAD4, KRT86, HOPX, WHRN, CD8A, CST7, KLRD1, GZMB, GABARAPL1, KIR2DL4, ALOX5AP, TYROBP, TNIP3, KLRC1, AKAP5, KIR3DL2, ZNF683, ZEB2, RUNX3, ABCB1, CRTAM, GYG1, SLA2, XCL2, CLEC2B, LAG3, KIR2DL1

Column: 12935_2024_3447_MOESM1_ESM.txt--Caushi_CD4-Tfh_2
Genes (62): DUSP4, CTLA4, GEM, TOX, IL6ST, G0S2, RDH10, NR3C1, GNA15, ADGRG1, CREM, CADM1, TNFSF8, PKM, CORO1B, SMC4, ICA1, ICOS, CD200, MAF, RBPJ, CXCR6, ALOX5AP, ZBED2, ZEB2, RNF19A, FKBP5, TSHZ2, NMB, PTPN13, CD4, PDCD1, ARID5B, LAG3, STING1, PDE7B, KIAA0319L, GADD45G, HAVCR2, IL21, FAM174B, ITM2A, AHI1, KLRB1, TNFRSF18, TBC1D4, TP53INP1, PRDM1, TNFRSF4, CITED2, CD7, BATF, PLIN2, CXCL13, FURIN, SERINC5, IL10, SNX9, BCL2L11, SRGN, MFHAS1, SH3TC1

Column: 12935_2024_3447_MOESM1_ESM.txt--Caushi_CD8-Effector_3
Genes (68): MYBL1, GABARAPL1, PRF1, CST7, KLRF1, CTSW, CCL3, TUBB4A, ENC1, LYAR, EOMES, ADRB2, GNLY, TNFSF9, LGALS1, GZMH, SAMD3, KLRC3, PTGER2, APOBEC3G, HOPX, MCOLN2, CD8B, CCL3L1, HLA-DPB1, PIK3R1, NKG7, AUTS2, TYROBP, CD8A, PLAC8, IFNGR1, FCRL6, ARRDC3, ADGRG1, PYHIN1, FLNA, AOAH, PRSS23, CD300A, TBX21, SPON2, SLA2, CCL4L2, S1PR5, CCL5, RUNX3, FCGR3A, KLRD1, MATK, YBX3, S1PR1, GZMB, XCL2, P2RY8, PLEK, IFNG, CCL4, PTGDR, ZEB2, LITAF, SRRT, LILRB1, SLAMF7, C1orf21, GZMA, KLF3, KLRG1

Column: 12935_2024_3447_MOESM1_ESM.txt--Caushi_CD4-Th_3
Genes (32): TIMP1, ATP2B1, CLU, RBPJ, MT1F, S100A11, LGALS3, AHNAK, MT1X, RUNX2, YWHAH, ADGRE5, S100A4, DSE, MAST4, S100A6, SPARC, TMIGD2, CTSC, IGFBP7, MSC, CRIP1, HOXB2, CXCR6, EMP3, ADAM19, GPR25, TXN, ANKRD28, DPP4, PLEC, MT1E

Column: 12935_2024_3447_MOESM1_ESM.txt--Caushi_CD8-MHCII
Genes (67): C1orf162, CD70, TCF4, SPIB, CST3, DDAH2, HLA-DRB5, SERPINA1, HLA-DPA1, ARHGAP24, HLA-DQA1, MEF2C, S100A11, MS4A1, S100A6, CD68, LY86, CD74, BCL2A1, BASP1, C1QC, CD79A, ADAM28, CAPG, POU2F2, SPI1, APOE, TXN, RNF130, RNASE1, HLA-DRB1, TREM1, KYNU, HLA-DRA, VCAN, CCL3, CD83, TYROBP, BLK, HLA-DQB1, LYZ, BANK1, C1QA, C1QB, AIF1, JCHAIN, MS4A7, RUBCNL, FTL, THBS1, PHACTR1, RASGEF1B, TIMP1, HLA-DPB1, CYBB, RILPL2, IRF8, LGALS1, FCER1G, G0S2, EREG, APOC1, FN1, IL1B, RALGPS2, CD19, C5AR1

Column: 12935_2024_3447_MOESM1_ESM.txt--Caushi_CD8-Proliferating
Genes (69): APOBEC3G, CENPE, H1-2, SRRT, CD70, DUSP4, GZMK, H3C7, LAG3, HLA-DPA1, HLA-DPB1, CCL4, H3C2, PTTG1, ACTB, ENC1, PKMYT1, MKI67, CDC20, GZMA, CCL5, CCL3L1, KIF14, PCNA, NUSAP1, TUBA1B, UBE2C, MSC, H2AZ1, SMC4, PRRG4, TOP2A, LYST, SH2D1A, STMN1, H1-3, H1-5, VCAM1, HLA-DQA1, CRIP1, CCNA2, GZMH, TUBB, HLA-DQB1, RRM2, TYMS, CENPF, PKM, H2AC17, ASPM, NKG7, H1-4, H2AC16, CDKN2C, KIF20B, H2AC12, FABP5, ITM2C, CCL4L2, HLA-DRA, CD74, CCL3, H2AC13, H2AC14, IFNG, H2AC11, HLA-DRB1, HMGB2, ATAD5

Column: 12935_2024_3447_MOESM1_ESM.txt--Caushi_CD4CD8_I; 12935_2024_3447_MOESM1_ESM.txt--Caushi_CD8_CD4CD8_I
Genes (59): PASK, TXNIP, CCR4, FAS, ITK, BATF, SAMHD1, MAF, CD4, TNFAIP8, CYSLTR1, ICAM2, ARID5B, CD28, CCR7, IL7R, SC5D, ANKRD12, S1PR1, FAM107B, RORA, PIM2, FAAH2, PLIN2, RNF19A, RILPL2, CXCL13, SCML1, SESN1, AP3M2, TNFRSF4, LEF1, TIAM1, SOCS1, SLC2A3, GPR183, NMB, IL6ST, NR3C1, CRYBG1, CD40LG, TRABD2A, MAL, SH3TC1, PTPN13, SRGN, TNFSF8, SERINC5, CH25H, ICOS, TESPA1, GATA3, SELL, DDIT4, SESN3, TSHZ2, LTB, GPR171, GNA15

Column: 12935_2024_3447_MOESM1_ESM.txt--Caushi_CD4CD8_II; 12935_2024_3447_MOESM1_ESM.txt--Caushi_CD8_CD4CD8_II
Genes (99): LAIR2, PMCH, LGMN, GNA15, TBC1D4, DUSP4, CCR8, CCR4, TSC22D3, LAYN, MAST4, SELL, RORA, GBP5, SESN3, SAMHD1, RBKS, TIGIT, SOX4, FOXP3, TP53INP1, GLRX, TNFRSF9, TSPAN13, TNFAIP8, FAS, CPM, CD4, SH2D1A, RGS1, CD2, LTB, IL6ST, TTN, FAAH2, PBX4, JMY, ARID5B, IPCEF1, SOCS1, RAB9A, NMB, CCR6, ICA1, TIAM1, CH25H, ADTRP, IL2RA, TRAF1, PRDM1, GPR183, TNFRSF4, BATF, ICOS, SAMSN1, SLAMF1, ICAM2, FOXP1, PPP1R2, ITK, IKZF2, AHR, GEM, RHOH, RTKN2, MAF, LEF1, CTLA4, IL1R2, BCL2L11, TNFRSF18, IRF4, ZC3H12D, P2RY10, NABP1, ENTPD1, CD27, HMGB2, SESN1, MAL, CARD16, SNX9, TSPYL2, PLIN2, CREM, PIM2, RELB, FAM174B, VSIR, NAB1, RNF19A, MAGEH1, TXNIP, CD28, FCMR, CTSC, ZNF831, CTNNAL1, IL18R1

Column: 12935_2024_3447_MOESM1_ESM.txt--Caushi_CD8_Effector_I
Genes (35): CXCR5, CXCR3, GZMK, COTL1, NR4A3, SDCBP, ENC1, KLF3, CST7, HNRNPLL, LITAF, TC2N, MARCKSL1, TRAT1, LYST, LDHA, YBX3, CYTH3, CRTAM, CD5, DKK3, RILPL2, YPEL5, SH2D1A, IGFBP4, TRMO, GPR183, RASA3, RGCC, CLDND1, ATP1B3, EOMES, ZNF331, ITGA5, TSPYL2

Column: 12935_2024_3447_MOESM1_ESM.txt--Caushi_CD8_Effector_II
Genes (39): GZMK, LYST, HLA-DPA1, SLA2, CCL5, CRTAM, GZMA, CD200R1, CD27, LAG3, COTL1, HMGB2, ADGRG1, HNRNPLL, CD74, HLA-DRB5, DUSP4, HLA-DRB1, NAB1, PRF1, FABP5, TRAT1, GZMH, HLA-DRA, HAVCR2, CST7, CD8B, PDCD1, CXCL13, NKG7, ITM2A, LMNB1, TNFRSF9, APOBEC3G, HLA-DQA1, ENC1, VCAM1, HLA-DPB1, HLA-DQB1

Column: 12935_2024_3447_MOESM1_ESM.txt--Caushi_CD8_Effector_III
Genes (42): KLF3, GNLY, P2RY8, RASA3, FCRL6, KLRC3, UPP1, IFNGR1, PLEK, LAIR2, GZMB, FLNA, PRF1, CD300A, ITGA5, SORL1, PLEKHF1, COL6A2, LYAR, KLRG1, ADRB2, SAMD3, AUTS2, S100A4, CST7, PRSS23, S1PR5, LITAF, ADGRG1, SPON2, C1orf21, TYROBP, NKG7, GZMH, TBX21, SYNE1, FCGR3A, PLAC8, KLRF1, ENC1, KLRD1, S1PR1

Column: 12935_2024_3447_MOESM1_ESM.txt--Caushi_CD8_TRM_I
Genes (24): PRNP, RGCC, LDLRAD4, NBL1, CRIP1, PTGER4, TSC22D3, GPR183, IGFBP3, AHNAK, ANKRD28, S100A11, SMIM3, LGALS3, GLIPR1, GFPT2, IVNS1ABP, PGK1, BIK, KLRC1, ARL4A, CXCR3, AUTS2, IL7R

Column: 12935_2024_3447_MOESM1_ESM.txt--Caushi_CD8_TRM_II
Genes (53): HLA-DRA, SNX9, SLC7A5, SAMSN1, GZMB, KLRD1, PDCD1, TNFRSF9, ALOX5AP, AKAP5, NBL1, ACP5, ANKRD28, HLA-DRB5, JAML, MYO1E, CXCL13, RBPJ, SLC1A4, LDLRAD4, POLR1E, KRT86, ENTPD1, ITGB1, CARS1, LAYN, CXCR6, HLA-DRB1, GZMH, ADGRG1, TNS3, ITGAE, TSPAN13, HAVCR2, MAST4, VCAM1, SPRY1, NR3C1, GALNT2, CD7, DUSP4, CHN1, CTLA4, SLA2, BCL2L11, RUNX2, SYTL2, HLA-DQB1, ZEB2, HLA-DQA1, RGS1, NAB1, GPR25

Column: 12935_2024_3447_MOESM1_ESM.txt--Caushi_CD8_TRM_III
Genes (31): APOBEC3G, MT1G, RBPJ, CRIP1, GZMH, ITM2C, HLA-DRB1, TXN, CXCR6, ADGRG1, MT1F, MT1X, LAG3, CD7, ITGAE, DUSP4, PDCD1, CXCL13, AKAP5, ADGRE5, GZMA, S100A6, EMP3, GZMB, CD8B, MT1E, ITGB1, S100A11, SLA2, LGALS1, YWHAH

Column: 12935_2024_3447_MOESM1_ESM.txt--Caushi_CD8_TRM_IV
Genes (26): GBP5, TNFSF9, GZMA, TSC22D1, RESF1, S100A4, ARRDC3, CD27, GZMK, CCL4, GADD45G, CD74, RCSD1, CD52, IFNG, NABP1, JAML, SLFN5, TXNIP, CCL5, SAMD3, NCOR2, GIMAP7, CCL4L2, PYHIN1, TAGAP

Column: 12935_2024_3447_MOESM1_ESM.txt--Caushi_CD8_TRM_V
Genes (100): EDARADD, DDAH2, PLIN2, HMOX1, HLA-DRA, TNFAIP8, BCL2A1, EOMES, NMB, PRRG4, TNFRSF9, CITED2, PPP1R2, HLA-DQA1, VCAM1, CARD16, RASL11A, DUSP4, CCL3, LGALS1, SDCBP, SLAMF7, HLA-DPB1, CRTAM, NKG7, HLA-DQB1, FABP5, BPGM, ACTRT3, FOXN2, IFNG, NFKBIE, SLF1, HLA-DRB1, MBNL2, XCL2, TAGAP, ARRDC3, SMC4, RGS1, HLA-DRB5, RASGEF1B, ICOS, CCL5, CDC42EP3, CTNNAL1, PRDM1, IL2, GLA, IPCEF1, FASLG, CD200, GEM, HLA-DPA1, TP53INP1, CD74, PYHIN1, PTTG1, NKRF, H3-3B, GBP3, FAM3C, TNFSF4, LRRN3, TNFSF9, CD27, KCNK5, GZMA, CLEC2B, SRSF7, THEMIS, CCL4, GBP5, FTL, IL10, ULBP2, VSIR, MS4A6A, CD200R1, LYST, PECAM1, CCL3L1, CCL4L2, TSC22D1, HMGB2, CXCL13, TXNIP, GZMH, XCL1, TIFA, CENPF, TOX, TNFSF14, CTSC, CGAS, CD70, HAVCR2, DYNLL1, NAF1, CDKN2C

Column: 12935_2024_3447_MOESM1_ESM.txt--Caushi_CD8_TRM_VI
Genes (42): KLRC2, LITAF, ZEB2, KIR3DL1, TBX21, GLUL, KRT86, KLRD1, IKZF2, IFITM2, TGFB1, NCR3, ATP8B4, SLC7A5, PRF1, PDE4A, KIR2DL4, SLA2, FAM177A1, PIK3AP1, PABPC1, HOPX, CD7, KLRC1, LDLRAD4, KIR2DL3, PIK3R1, SPRY2, GZMB, PGK1, KIR3DL2, CRIP1, GNLY, VPS37B, ANKRD28, GPR25, XCL2, XCL1, ZNF683, KLRC3, TYROBP, DDIT4

Column: 12935_2024_3447_MOESM1_ESM.txt--Caushi_CD8_Stem-like_memory
Genes (71): SCML1, LTB, FOXP1, NSG1, LEF1, GPR183, TLE4, PTGER2, FAM177A1, PGAP1, FAM107B, RASA3, BACH2, ELL2, SERINC5, LITAF, SAMHD1, SLC2A3, PRNP, ATM, IL7R, YES1, CMSS1, MAL, FXYD7, YBX3, ALG13, EMP3, FAAH2, ACTN1, PASK, S1PR1, P2RY8, TXK, ZBTB10, LMO7, TNFAIP8, ABLIM1, PCSK1N, CXCR3, ANKRD12, NOSIP, NELL2, AP3M2, FCMR, SDCBP, ARMH1, CD28, APBA2, PABPC1, SESN3, TCF7, SORL1, PLAC8, SC5D, NFKB1, TRABD2A, SATB1, KLF3, GPCPD1, ITGA6, SELL, CCR7, RIPOR2, TAF4B, JMJD1C, BEX2, TESPA1, TNFSF8, RGCC, ICAM2

Column: 12935_2024_3447_MOESM1_ESM.txt--Caushi_CD8_MAIT
Genes (61): TC2N, PNP, EMP3, GTF3C1, IL18RAP, GFPT2, CCR6, MPZL3, SYTL2, AHNAK, SATB1, SLC4A10, LST1, IL18R1, NCF1, IL27RA, TMIGD2, ZBTB16, LDHA, S100A4, TGFB1, AQP3, PIM2, SNX9, ODF2L, FEZ1, NFKB1, SLC7A5, ABCA1, BLK, RORC, RELB, LTB, GNA15, GYG1, GPR65, IFNGR1, TLE1, PRNP, MAF, LGALS3, GCHFR, CA2, CD69, PBX4, IL4I1, NINJ1, HPGD, SORL1, S100A11, KLRB1, FAM177A1, DSE, NCR3, ERN1, RORA, MYBL1, SESN1, IL7R, CD40LG, PABPC1

Column: 12935_2024_3447_MOESM1_ESM.txt--Caushi_CD8_Proliferating
Genes (82): TUBA1B, HLA-DQA1, ITM2A, LGALS1, SLF1, RBPJ, H3C7, VCAM1, YWHAH, TOP2A, SACK1D, ASPM, TYMS, CENPE, H4C8, PDCD1, GZMA, ITGAE, H1-10, SAP18, DUSP4, CCL3, KIF14, SOX4, GZMB, AHI1, HLA-DPA1, HLA-DPB1, POLR1E, H2BC9, H3C2, C4orf46, MKI67, H3C10, CENPF, MIS18BP1, HLA-DRB1, UBE2C, NUSAP1, H2AC13, H2AZ1, FAM3C, HLA-DQB1, H2AC14, FABP5, H1-4, CDCA2, SLC1A4, BRCA2, TUBB, KIF20B, HLA-DRA, HLA-DRB5, CDKN2A, CXCL13, ACTB, STMN1, BIRC5, PCNA, LMNB1, H1-2, RGS1, H2BC14, PCLAF, H2AC16, HMGB2, RRM2, TROAP, CD74, PTTG1, CTNNAL1, MXD3, ITGA1, ZNF367, NAB1, CD8B, H1-3, GALM, H1-5, KNL1, SMC4, CCNA2

Column: 12935_2024_3447_MOESM1_ESM.txt--NeoTCR4
Genes (39): MAF, BATF, MAL, ETV7, ADGRG1, BACC1, CXCR6, LAG3, MYL6B, IGFLR1, ENTPD1, PPT1, CTSB, TIGIT, CD4, GALM, AHI1, LBH, IFNG, PDCD1, MIS18BP1, YPEL2, TOX, PCED1B, DUSP4, CORO1B, STING1, TNFRSF18, LIMS1, ELMO1, ITGAL, ACP5, SLA, SECISBP2L, CXCL13, ADI1, NMB, CCDC50, HMOX1

Column: 12935_2024_3447_MOESM1_ESM.txt--NeoTCR8
Genes (236): CCPG1, IGFLR1, STAM, CDC25B, C22orf39, GSDMD, MPST, TMEM14A, CASP1, GATA3, BTN3A2, NCF4, NDUFA13, CRIP1, CLIC3, PTMS, PTTG1, HLA-DRB1, ARL3, AKNA, TESPA1, FKBP1A, HLA-DPB1, XAB2, GIMAP6, CARD16, STXBP2, TOX, MT1F, GZMB, FIBP, DYNLL1, ASF1A, C12orf75, DAXX, HSBP1, TADA3, CALHM2, ILK, ACAA2, GALNT2, EEF1G, TRAF3IP3, GPR68, ABI3, MYO1F, ACO2, PDIA4, SLFN5, ITGAL, HDLBP, ID2, HM13, GSTO1, SUSD3, CAT, PDIA6, TNFRSF1A, LBH, PYCARD, LPCAT4, RBM4, CD8B, TAP1, UCP2, C14orf119, CDK2AP2, APOBEC3G, GLO1, HMOX1, HLA-DPA1, COMMD8, ITGAE, PDCD1, MOB3A, NELL2, MCM5, NME2, NDFIP2, SP140, JAML, CHST12, GRAP2, CD2BP2, EIF4A1, BACC1, IFI6, CTSW, SAMSN1, BST2, LSM2, MYO1G, RAB27A, HOPX, CST7, ISG15, MANF, GNPTAB, DUSP4, SIT1, AIP, LAG3, HADHB, PRF1, GPR25, CSNK2B, TMEM204, ASB2, THEMIS, TBC1D10C, CUEDC2, PTPN6, CTSC, MLEC, NKG7, MGAT1, HLA-DMA, SASH3, SMC4, LRRN3, FAAP20, PLPP1, MAST4, CAPN1, CALCOCO2, HLA-DRB5, PLEKHA1, ECH1, TSPAN14, OXNAD1, CTNNB1, CCND2, IFI35, CALM3, PCED1B, CCL4, IL2RB, CAPG, IL16, PLEKHF1, LAYN, LCP2, TSEN54, NEK1, SYTL3, NLRC3, SNAP23, VAMP5, PHPT1, DNPH1, MAP4K1, GZMA, IL27RA, MRFAP1L1, ORAI3, HCST, LYST, CCDC85B, CD8A, ARPC1B, SLC1A4, CXCL13, GNLY, KLRB1, ARHGAP9, ETFB, CARS1, IL4R, TSG101, DAPK2, SDHA, LMO4, RBPJ, NSMCE1, SYNGR2, RHOC, ENTPD1, CXCR6, CD27, APOBEC3C, ITGB1, ABTB1, ITGA1, GIMAP1, TRIM21, PLEKHO1, CCS, CD82, KIR2DL4, PLSCR1, CD9, POLR3GL, ARL6IP1, CCDC69, ITGB7, ATP10D, ZGPAT, PLAAT3, APEH, HTRA1, RASAL3, ACP5, CD3G, GRINA, TNFSF10, PTPRCAP, TNFRSF1B, EIF4EBP1, ALOX5AP, SLAMF1, ERN1, CCL5, TIGIT, PCID2, PDHB, MIS18BP1, CD63, GOLGA8B, SLA2, ACTA2, CCM2, MRPL16, PRDX3, SLF1, MTG1, ADGRG1, EFHD2, PIN4, PPM1M, NUDT5, CD70, YPEL2, SH3BP1, SKA2, ARRDC1, HMGN3
